Gene lists read by software from the paper's tables and supplementary files (Rummagene). Names were converted to human gene symbols, whatever the organism studied; row order is not kept.

Genes (34): MRPL1, MRPL10, MRPL11, MRPL13, MRPL14, MRPL15, MRPL16, MRPL17, MRPL18, MRPL19, MRPL20, MRPL21, MRPL22, MRPL23, MRPL24, MRPL27, MRPL28, MRPL3, MRPL30, MRPL32, MRPL33, MRPL34, MRPL35, MRPL36, MRPL4, MRPL40, MRPL41, MRPL43, MRPL46, MRPL47, MRPL53, MRPL54, MRPL55, MRPL9
Column: 41467_2025_65864_MOESM1_ESM.pdf-227-Name_of_the_protein

Paper: PMC12672651
